Gene lists read by software from the paper's tables and supplementary files (Rummagene). Names were converted to human gene symbols, whatever the organism studied; row order is not kept.

Genes (6): CD24, CDH1, GAPDH, JAG1, SNAI1, VIM
Column: acd-36-39.nxml-Table_2-Gene

Paper: PMC11634125
